Paper: PMC8433134 (part 7 of 7)
Gene lists read by software from the paper's tables and supplementary files (Rummagene). Names were converted to human gene symbols, whatever the organism studied; row order is not kept.

Column: 41598_2021_97319_MOESM15_ESM.xlsx-RNA22_output-Unnamed_7
Caption: biological connection between mb-modules and non-preserved Rb-modules, the target prediction was performed (Supplementary File **S15**)  Supplementary File S15
Genes (636): RADX, RAB36, LARGE2, FGF10, SCRN1, EID1, RCOR2, STRBP, LPAR4, SMIM5, TRAPPC2, NXN, S100B, DHCR7, MDH1B, CFAP70, MAP3K7CL, GLT8D1, LPCAT4, CACNB1, CCDC188, SLC20A2, GGT6, ID1, MORN5, C1QL1, AGFG2, NXNL2, CCDC3, SPDEF, LRRC36, GNAO1, ATP1B2, TRMT112, F11R, LRRC10B, STAT5B, RIBC1, PHKA1, NEFH, EPHA7, CACNA1D, CCDC61, CUEDC1, POLR1C, SLC35F3, KCNMB2, LRRC1, SLC6A20, TTLL9, TSPAN13, DNAJB13, COX7A1, FGFR3, WNT2B, GSTT2, CLXN, SREBF2, KIAA1217, SEC14L4, GGACT, TAT, CFAP126, FDFT1, RTN4RL1, CFAP161, DNAI3, MSX1, MAP2K6, PROB1, GNG3, GLRB, ERG28, HSD11B2, MCC, WWP2, CCDC39, ZDHHC13, GUCY1B1, ESR2, SLC19A1, ITGB8, ADGRB2, IHH, CFAP100, DIPK1B, SPATA18, TMEM177, GLI1, AIFM3, FAM171B, PCNA, DPH5, ITPR2, RNASEH2C, CENPS, CAPS, DLX6, CHDH, MPPED2, TSPAN7, CFAP43, HMGN1, PTCH1, MAPK15, ISOC2, SH3BGRL2, ENPP1, CDC42EP4, PRRG1, RNF180, RNF144B, PRR15L, GRB7, TRIM2, VWA7, CRYBG2, CELSR2, ACOT2, INSRR, TBX6, CLEC11A, TEKT2, SYT5, EOGT, NR0B1, HDAC10, SLC7A4, ST8SIA4, ABCB9, MGAT5, SLC22A3, ZNF383, NKPD1, IQCC, SPC24, ABAT, FAM81B, FAM13A, DCAKD, PPP1R16B, TECR, TTC21A, PIK3R1, LONRF3, CALCOCO2, CASKIN2, DRC7, OVOL1, SAXO2, USP11, RBBP8NL, EXO1, FAM117A, STK33, GCAT, SMIM10, RECK, MAGOHB, HEPACAM, DTYMK, ID4, FUT1, PKP2, BORA, DRC4, ADGRD1, SLC7A10, TRPM4, SLC6A16, PCCB, PLPPR5, GASK1B, CACNA2D2, TPSB2, QPCT, ADAT2, LSS, IVD, STRA6, THBS3, NTF4, FBXO15, ST7, PPM1N, NDUFAF5, ARMH1, CHRDL1, CHRND, NTF3, CLDN1, DCUN1D2, AIG1, PRR3, LNX2, CNTNAP1, PRMT2, ZMYND12, LRR1, SPATS1, TSC22D1, AP3M2, SC5D, FPGT, SPATA6L, KCNIP3, ANKRD54, HOMER1, EXTL1, ZCCHC3, DBI, SDR16C5, CFAP184, DYNC1I1, HMG20A, BLOC1S6, DRC10, IAH1, SRPK3, PSAT1, GPT2, ELMO3, SPAG1, AQP4, ARL4D, BCHE, SOBP, DACT2, RMI2, PTCH2, CETN2, ZFAND4, MB, ZDHHC1, AK7, TBC1D30, MCM6, MNS1, PLAC9, TUBG1, TRAPPC6A, NSG1, PALS1, ADD3, PRDM6, YDJC, ROPN1L, GALNT16, POLR3B, GP2, MPZ, ERP29, LSM6, HIPK4, TPST1, CFAP157, SPDYC, DKC1, PGM5, HMGN5, CYB561, HDAC4, CBS, RAD51D, MISP3, COMMD10, SPA17, NAA38, SOX17, METTL15, RIBC2, FOXP3, DHRS13, EPHX2, ZNF423, SRPX, HOXB4, HPN, FBXO36, AGT, TBXA2R, EDN3, JAK3, NME9, MSTN, TMEM163, HSD17B7, CDO1, STARD7, LHB, ADCY5, CCDC157, DOLPP1, SLC1A1, TMEM88, DNAI1, CENPM, FZD2, ITPRID2, SLC11A2, MCOLN3, CHAC2, LYRM9, LRRC51, LYNX1, HLF, PRSS16, CFAP61, SLC60A1, NUDT5, DCDC2B, OGN, RALGPS1, PLK1, PDXP, CCDC181, DAW1, CCDC40, BMAL1, CHN1, ARMC2, PTGR2, SLX4IP, RAPGEF3, ROR2, LRRC46, BRME1, TGM2, PHYH, KCNMA1, STMND1, FKBP4, BAIAP2, NXPE3, PFKFB2, PRC1, CRY2, COMP, NUDT16, CFAP206, UBTF, ATP2A3, HOXB9, TMEM39B, ERICH2, RXRG, FOXA2, DHODH, DNAI7, UBIAD1, RANGRF, GSTT4, SEC62, DNAI2, CSPG5, NACC1, GSTM1, CFAP119, LRRC23, ZMYND10, VPS9D1, TUBB4B, SRRT, DAPP1, RNF43, TEC, NEK4, SCN1B, LYRM1, PRSS35, RGS6, ACSM1, TKFC, LRAT, CFAP410, CIBAR2, DPF1, DYNLRB2, NPTXR, IGSF11, DRC1, CYP4B1, CDK18, BRAT1, DNMBP, ANP32E, MAP1A, B3GNT3, OSR2, CBX8, CCNF, FARP2, ETNK2, TGFBR3, TMEM150C, TP73, RNASEH2A, GLI3, NPM3, OSGEP, SNU13, EFHC1, RUVBL2, DCDC1, CCDC13, TDRKH, SERPINB6, CHMP4C, CCDC146, FBXO17, ARHGEF3, TMOD2, OSCP1, SCN2A, GPHN, ECT2L, CRY1, ROBO1, TESK2, ENO4, NRM, PBX3, TSGA10, SPACA9, GTPBP1, KIF6, RARG, CYP2B6, XPO1, DENND2A, DPYSL3, ANKRD65, ABCD3, TMEM231, CHST1, SPEF1, CFAP77, RASSF7, AGRN, NFATC4, ITGBL1, CRCP, TTLL10, ATP13A5, CDC14A, B9D2, NDN, CAPN5, FAM169A, ZHX1, CFAP57, PPP1R1B, ALS2, TMEM35A, KCNIP4, SCN2B, PENK, MMP16, RHOJ, ESRP1, RAC3, JAG2, ANP32A, DZANK1, RUNX1T1, CHRNB1, IFT46, AFAP1L1, SAMD15, TCF21, CCDC89, STYK1, PRR7, GSTM3, CYP39A1, ABHD11, MACROH2A2, DNAAF19, IGF2, CALM3, DHDH, DNAH9, LSM5, MTHFD2L, CERS4, CAPN10, THOP1, CDIN1, DYDC2, COPZ2, SPATA33, GRIK1, SH2D3A, WDR17, ADAM15, PARVA, ENTPD3, DIPK2A, RFC2, DIPK1C, CPN1, CDHR3, NPY, DVL2, BEX3, SASH1, SCARA5, PPM1K, CASTOR1, ADAMTS19, QTMAN, GINS3, TAMM41, HYCC1, AKR1B1, ENOX1, SLC19A2, MFSD6L, BARD1, ABHD1, RASIP1, PCBD1, HOXB8, HIF3A, SFTA2, LZTFL1, TPPP3, ARMC9, ANKRD66, TMEM266, EBP, SLC25A12, NOTCH3, RNFT2, TOX, MTMR11, ATP5MC1, TMSB4X, HIRIP3, TAL1, PLA2G3, ESPNL, CKB, THEM6, MVD, NFIA, SPSB3, DNAI4, LSM7, FANK1, KIAA2012, CLIC1, HOXC6, PLPPR1, CELF6, KCNJ8, ARMC6, CACNA1G, CORO2B, IFT70A, DLX5, CHODL, CNTNAP4, SERPINA5, ODAD4, ORMDL3, LLGL2, SPAG6, TMEM151B, GOLPH3L, GSTA4, GRTP1, SLC35A3, KANK2, MYO5C, APBB1, TRPM3, CFAP45, RSPH1, ECH1, NECAB3, FOXJ1, ARHGEF15, ATP2A1, PRDX6, TMC4, HSD17B13, FAM234A, RASEF, TADA1, TMEM102, CBX6, TNFAIP8, BCAS4, SORBS2, MPZL3, HOXB7, KRT10, GSE1, NEK11, SLC35A1, SCG5, ARL2, ARHGDIG, SVOP, PHGDH, ADAMTS12, SHMT1, MCRS1, TM7SF2, ODAD3, PEF1, CALR3, FNTB, STARD10, KDF1, LRATD1, NYNRIN, SLC25A13, ANKRD10, MARVELD1, SYBU, RCAN2, CAMSAP3, STXBP1, PAX2, JAZF1, KCNN2, SERTAD2, MSMO1, SLC6A1, PPARA, HPCAL4, OSR1, PTMS, TP53I11

Column: 41598_2021_97319_MOESM15_ESM.xlsx-RNA22_output-Unnamed_12
Caption: biological connection between mb-modules and non-preserved Rb-modules, the target prediction was performed (Supplementary File **S15**)  Supplementary File S15
Genes (1129): IGFBPL1, CHAF1B, RGCC, SMPD1, RNF145, TMEM151A, FNDC3A, S100A14, AK5, B4GALT6, MAN2A2, SLC71A2, IFFO1, PAQR3, DDX39A, SELENON, RUNX2, HVCN1, GAS7, GLUL, TXNDC5, RNF130, FMNL3, CASP3, F2R, IRAK1, AMOTL2, TMEM176A, IFNAR2, ZCCHC14, ACER3, EFHD2, LRRC8B, ANKRD13C, MRPL33, SURF6, WDR11, SMAD6, SNX2, GNPTAB, ZFYVE26, CCDC91, SMAD7, ALDOC, HERPUD1, ADAM9, MCFD2, PUDP, PXN, YAF2, MAF, TGFB1, GAA, XIRP1, NFAM1, CCDC93, USF2, MOSPD1, SULF1, ITGB1, LRRFIP2, NYX, NT5E, CCDC86, TSPAN11, SYNGR2, TMX4, PGAM1, SIPA1, ARAF, CDHR1, PAK2, CD2AP, NCKIPSD, BYSL, CPXM2, ARHGAP17, FAM110A, PIP4K2A, BCAP31, ANKLE1, CDC42EP2, KIAA1755, TCN2, ABCA3, CCDC137, FNDC5, DNAJC6, P2RY6, CORO1B, CLDND1, PFN2, PHF19, PI4K2B, BRMS1, CYP26B1, LEMD2, CLUH, LYPLA2, CASP8, TIPE2, NT5C2, FBXO7, SIRAL1, NRSN2, NPR3, PGD, NPTX1, SPRED1, TMEM259, RAB20, SHC1, ACBD3, INHBB, SLC31A2, C1QL2, SLC6A8, RPS6KA1, SERINC2, SCAMP5, RRAGC, SMIM3, LYSET, EGFLAM, NOP9, MAN1B1, CXCL10, DPP7, GDPD5, EMP1, TMEM63A, GREM1, COMMD6, DDB1, RIN2, PRPS1, CPAMD8, GPX4, ARRB1, DGAT1, SNX6, TTC9, AQP9, ASAP1, GLB1, PVR, CD47, PLAUR, BPNT2, PHLDA1, ACOX1, FRMD6, STAM, ZMIZ2, PPP1R37, QSOX2, MAN2B1, OPA1, PXDN, LRMDA, CD83, CAMK2D, BNIP2, FAM171A2, PLEKHA1, MAST3, DAGLB, ARID5B, C3AR1, ZFP36L1, UBALD2, DOK3, NCKAP1L, CNPY4, BDKRB2, CCDC167, SIK2, LRPAP1, ATG16L2, KLF9, TUBB6, THBS2, RNF19A, RASSF1, MAP3K6, CYB5R1, TMEM61, FAM234B, OSBPL5, TNFSF18, PDGFB, POLR1D, PLK2, CX3CL1, PCSK5, XYLB, CCM2, RAB3IL1, LAT2, STARD13, LAYN, RCL1, ATP6V1A, KHSRP, WFS1, CSF1, SLC37A2, MMP12, CYP7B1, SNX27, SLC41A2, SPRING1, SNX29, IL15RA, CD300A, TMEM176B, SFMBT2, SETD9, EGR1, PAF1, NPC2, C2CD2L, PKIA, ARHGAP28, CIB1, WDR70, ADM, HEATR3, TBX3, ETV6, TPP1, ARHGEF1, E2F3, M6PR, CSGALNACT2, SLC52A2, SLC12A4, SPSB1, ARHGAP25, EBF4, IKBKE, CXCL16, SERPINH1, KANSL3, WBP2, HAS2, RNASET2, RIPK3, ADIPOR1, PRKAR1A, SLC15A4, MAPKAPK3, CLEC5A, GPR157, MFHAS1, MMP14, SH3RF3, FICD, TMEM35B, CACFD1, MFSD11, TIGAR, CRAT, NPC1, CYB561A3, IGFBP1, AIFM2, SLC15A3, FAM110B, FDXR, ATP12A, ANKH, NEURL1, SLC46A1, KCMF1, IFI30, SLC29A3, DELE1, MTHFS, RHBDD1, TGFB3, MIDN, DTX4, FERMT3, AAGAB, DENND3, SMIM13, PAQR5, TBC1D2B, TJP2, ATF3, SURF4, MGLL, BHLHE40, RNF121, NR2C2AP, NT5C, SLC43A2, GPC1, HMGA1, BATF3, SLC47A2, GRK5, ARHGAP30, TMEM198, SGCA, ATP6V0E1, DOK1, ENTPD1, SYNE3, CDC42SE1, NKG7, AOAH, BCL10, CLEC7A, CTH, WDR81, ECE1, HYOU1, PTPN3, CYRIB, CD302, NINJ1, FOXRED1, KLHL29, SLC30A7, ADAMTS3, NR1H3, MCL1, IL10RB, ZMIZ1, ALDOA, TYROBP, PID1, OCIAD2, CNDP2, PARVG, GNAI2, GSDMD, GPR153, HMGXB3, NSF, PAM, GATB, PLLP, INPP5D, MDGA1, MIMS2, STEAP3, CAP1, EGR3, MICU2, ORAI2, SNX24, SERPINB9, PTPN18, PARVB, RCAN1, MLLT11, STX4, TMEM185B, SLC35B1, IDE, STARD8, UBAP1, THRB, CD14, SERPINE1, TLN1, ABHD3, ENTPD5, DOK5, RNF122, NRP2, SLC41A1, SLC35F6, DDX41, ANTXR1, KDELR2, CLCN7, ADARB2, SIRPA, MAP2K1, FAM89A, GJA4, CPNE2, PGS1, FAM174B, FAM78A, GCNT4, USP14, SNX30, MYH9, TNFRSF1B, RIDA, IGFBP3, AMPD2, RAB24, FAM167A, POSTN, POFUT2, SZRD1, XPO6, CLDN4, WDR91, LTBP2, RITA1, HIVEP3, ASGR2, USO1, MPPE1, UNC119, THY1, LOXL4, BCAR1, CLN8, CDYL, YIF1B, PEG3, RUNX3, PLOD3, PKMYT1, CHFR, TRIB1, LIMA1, PLAU, FGR, ADAMTS4, PXDC1, ING1, NEDD4L, CTSC, PLVAP, SIDT2, RND1, SLC25A51, CDK5R1, ARHGAP4, STK40, PSAP, TTC7A, PLXNA1, RNF216, ITSN1, TAFA5, MEST, BATF2, CCR1, ITPKC, BAG4, TRIM62, LRIF1, SHB, CHST12, ZMAT4, RHBDL2, SQSTM1, PDE8A, MRAS, PCSK7, COTL1, BTBD19, PHLDA2, CPEB4, ART3, NECTIN2, FBP2, RAB15, GCC2, SPECC1L, DENND4A, NCOA4, AP3S1, CNTFR, KIAA0513, MSN, RNFT1, SPI1, PICALM, VWF, SEC14L2, FBLN5, IL10, KLF6, ANGPTL2, GNAS, MAP2K3, KCNT1, TFAP2A, PTGES, IL34, S100A11, EIF4EBP1, PPFIBP1, FAM174C, HPS4, SELENOT, SCN5A, ST3GAL3, HK2, PABIR2, SEC61A1, GOLT1B, PTGES2, XG, NCF2, EXOC1, CTSZ, COL4A1, PHAF1, DECR2, BGN, NAT1, IFITM10, PIANP, TLE3, SPATA2L, RPH3AL, CDV3, SBNO2, SERPINB1, LGALS8, SULT1B1, ITGB2, TLCD3A, HBEGF, RRAD, SIX3, TINAGL1, MDFIC, CNPY3, ACTR2, ADAMTSL5, LASP1, PIGK, RILP, ELOVL4, IER2, KLF3, IL13RA1, NAGA, PTPN6, LOXL3, TRAF3IP2, CTSB, MAT2B, DNM2, FNIP2, TGFBR2, NRBP1, SLCO2B1, IRF1, KLF10, P3H3, EFNA4, PGGHG, CLTC, GZMB, FLVCR2, RASD1, FAS, SMIM29, VWC2, PCSK1N, DERL1, NEK6, SLC39A13, KLHL6, HCN2, MYD88, ICAM1, VSIG4, EIF4E3, SBF2, PREX1, INHBA, ATP11A, SLAMF7, SPRED2, EGLN2, NECAP2, LFNG, CSNK1G2, HMOX1, NCK2, GGCX, DUSP4, TRIM25, SMG9, REXO4, ARHGDIA, GNLY, RAB7A, TFR2, ADAMTSL4, CD46, DSEL, GTF2F2, CDK1, LRRC8A, MARCKSL1, SLC66A2, ZBTB7A, RBM47, SCNN1B, PDE4A, ECE2, EHBP1, EIF5A, ARSG, MED16, DLL1, ABO, RPS19BP1, PFKFB3, TRAK1, RAB7B, ENTPD4, ENC1, CIITA, TANGO2, TPD52, CRHBP, LYN, CTNS, TMEM68, PPP3R1, PCGF2, MEGF9, SPG21, UAP1L1, NOTCH1, CORO7, KCTD5, RAP2B, PDK4, AMDHD2, CPT2, BATF, LOXL1, RIPK2, OTOS, CACNB3, EPS15, SLC25A25, CALU, CSNK1E, SH2D1B, TBL1X, MST1R, GABPA, ATP13A3, ME1, SHISA5, CHRM1, NRN1, GRB10, PIGY, ANKRD1, FKBP2, SCFD2, WASHC4, FLT1, HDAC5, CPLX1, TNFAIP2, COL18A1, CREG1, TMEM33, RAB5C, CIZ1, STK38, MAN2A1, FAM222B, PTDSS1, STX2, NES, CDC42EP1, PTK7, CSTB, SLC26A6, GSK3B, RBM19, PDGFRB, USP30, NCSTN, GPRC5A, BIN2, ADAM10, SNX22, NEDD4, GLDC, C1QTNF5, RNF157, GPRC5C, RPS6KA4, LRP3, TNFSF11, OSBPL2, AVPI1, FBN1, TRIM36, MMP17, CD300E, RNF128, ELF4, ESRRA, RPS6KA3, TAC3, IGF2BP3, BRPF3, EFEMP2, WDFY1, RNASE6, RELB, ARID5A, FNDC3B, MAFF, UFM1, UBAC1, GNS, GAS2L1, SEPTIN11, SLC48A1, UBC, SLC38A2, DUSP5, MMP2, SNX18, USP38, MSC, NOX4, KLK1, UBALD1, ITGB5, KCNN1, TCIM, MTCH2, SLC16A3, ATOH8, DECR1, LYPD3, EBI3, ACTR1B, LYPLA1, CDON, FXYD5, ARPC4, EDEM3, RFT1, WLS, SEC14L1, DPEP1, PFKP, GADD45B, EXOC5, CLIP2, BMF, BBLN, CDH3, CNNM2, CCKAR, ECM1, LCP1, SLC39A1, AK4, SLC28A2, FBXO45, CYBB, SGSH, UCHL1, AFAP1, SCARF2, PLCB2, PSMD8, NCALD, SLC29A1, ARHGAP18, LPCAT2, PLBD2, NKAIN1, LY86, WASHC5, SLC38A12, PPP1R9B, NCDN, RBMS2, SPTLC2, MYDGF, RAB3D, SRGAP2, NR3C1, ATP6V0A1, EEPD1, DPYSL2, SLC10A3, PARN, JAML, SELPLG, APLP2, CD36, LDHA, FCGR2B, P3H1, TMEM135, AATF, ULK1, SULT1C4, GRN, ARF3, UBL3, KCNQ1, NTN1, CBLB, HRH3, NDRG1, LRRC25, KIF3C, MEF2D, CYGB, C5AR1, NFKBIE, FURIN, TBX2, KLK10, OSMR, ALOX5AP, SYT11, CNKSR3, ALOX5, MOB3A, NUS1, PCTP, CRIM1, RGL1, SLC1A5, CARD6, DENND1A, ARPC5, TAMALIN, TMEM86A, PDIA3, USP3, TMEM178A, OSGIN1, SCIN, SDC3, CHRD, SNAI1, SNAPIN, CHMP4B, PLEKHB2, ATP6V1E1, CACHD1, MARK4, SNCAIP, STK24, SEMA4A, TMBIM6, AKT3, PTBP3, CAST, PRKAR2B, TSPAN17, CD86, NAGLU, RABGAP1L, PCDHAC2, BMP2K, NRP1, DFFA, SHISA4, BCL2L11, MAPRE1, KRT23, EIF5, GPSM3, SLC6A6, RNH1, EHD3, TMEM268, TMEM167A, VWCE, PFKL, ADTRP, RPS4Y1, PTAFR, EAF1, WNT6, ZMYND15, ABCB8, TNFRSF12A, FRMD4B, PLXDC2, UBE2W, TH, CYB561D1, PLEKHM2, FCGR2A, ISM1, REEP5, GK, CPM, HSPA12A, PDE4C, LPXN, CDH13, MYO9B, SPON1, SCEL, EVA1B, DRAM1, TRAF3, VSNL1, SHTN1, GAPDH, ACSL1, DPYSL4, CHP2, TMEM229B, STX6, SIGLEC1, TTC1, ENDOD1, TASL, DTX2, FOSL2, HCK, MBP, CEBPD, TSC22D2, GIMAP8, BIN1, URB2, PLD3, SLC25A30, TRIB3, TNIP2, PHACTR1, BRINP1, JAG1, NLRP1, PAMR1, NFATC1, CARS1, MANF, SLC35F5, CAMK1G, PLEKHG3, FKBP10, EIF2AK3, TLR7, DAPK3, TPI1, LIMK1, KIF5C, PELI3, WNT4, CD99, PGRMC2, CXCL11, ADAM8, MFNG, MPP1, TRAFD1, VAV1, PRR5L, PRKCD, NDE1, YPEL4, SLC37A3, IGFBP4, MGAT4B, SYN1, TRANK1, STAT3, RGS19, ATF6, EIF2AK2, COLGALT1, TTL, RASGRP4, SDC4, USP35, CD276, MFAP2, PSEN2, RAB3GAP2, ASRGL1, CLPTM1, RAPGEF4, SH3BP4, TRIM8, FADS6, RALGDS, GUCD1, SPPL2A, SLC66A3, MAP2, ETS2, PDXDC1, SCLY, STRN, TSLIG3A, PGAP6, CCNE1, PINK1, STX7, RASL11B, PAOX, TSPAN4, OCSTAMP, CYBA, HSPA8, FBLN1, NCF1, SRPRA, TAGAP, HS6ST1, GPX3, RCN3, SLC1A3, SUSD6, RCSD1, FKBP11, GPR146, PTTG1IP, SLC35C1, RAB11B, LRRN4CL, C1QTNF6, CRELD1, SRP14, B3GNT7, CPNE3, SMPDL3A, ENG, WWC3, SDK1, CLCF1, JPT1, NPLOC4, STK10, BLVRA, TPT1, BASP1, TNK2, LTO1, RAP2C, APH1A, PTPN9, ALG14, P2RX4, PPARD, TSPO, ISCU, RXRA, CELSR3, RALGAPA2, SLC26A11, GPR35, MTDH, RAB31, CDA, SLC2A3, HEYL, VPS37B, PRKCQ, TBXAS1, GYPC, CD74, NOP10, LAMC1, RAB13, OLFML1, XPNPEP2, PRR5, TGFBI, CD300H, IMPA2, ITGB3, SLC43A1, RNF114, BORCS8, ACSL6, DNASE1L3, ACTR1A, ACP2, SCARB1, ST6GALNAC4, AP2A2, ACOT7, ABCD1, B3GAT3, VWA5A, CR2, CHD7, PLCL2, NUDCD1, ERICH1, ADGRE5, ATP6V1B2, FLOT2, HSDL2, FRMD8, TMEM215, CLINT1, PLEKHM1, EVI5L, CCL26, NR5A2, PSMD11, CISH, ACTN4, ARL11, LCN2, TESC, SEMA7A, BRI3, RHOBTB2, TMEM108, CSK, PIK3CD, DNAJC21, UBTD1, TMEM156, CRYL1, CYBC1, CREB3L2

Column: 41598_2021_97319_MOESM15_ESM.xlsx-common_3_softwares_output-Unnamed_2
Caption: biological connection between mb-modules and non-preserved Rb-modules, the target prediction was performed (Supplementary File **S15**)  Supplementary File S15
Genes (135): ARHGEF15, HIF3A, HOXB8, NECAB3, ARL4D, CALM3, DCUN1D2, TP73, SRRT, CCNF, CASKIN2, HIPK4, PROB1, YDJC, GRTP1, RIBC2, SYBU, OSR2, NYNRIN, NRM, GSTT4, QTMAN, MPPED2, TRAPPC6A, SRPK3, SEC14L4, GRB7, CCDC188, BRAT1, STK33, SLC6A1, PTCH1, HPN, ORMDL3, HOXB9, RAB36, THEM6, CACNA2D2, NDN, RCOR2, ARHGDIG, GCAT, ANKRD65, SCN1B, CAMSAP3, GALNT16, RARG, TSPAN7, APBB1, SPDYC, DACT2, ADAM15, DCDC2B, PAX2, NACC1, DCDC1, OVOL1, KCNIP3, SLC6A20, CDC14A, CCDC13, DOLPP1, BAIAP2, CYB561, STXBP1, SLC7A4, STAT5B, FOXJ1, TAL1, HDAC4, ISOC2, ABHD1, MCRS1, ATP5MC1, MVD, CDK18, LRRC46, NOTCH3, SPSB3, ADGRB2, TGM2, CASTOR1, IGF2, ENTPD3, HOXC6, ESPNL, STRA6, AK7, TPSB2, MAP1A, CACNB1, CELSR2, LRRC10B, CFAP45, SERPINB6, AGFG2, PRMT2, DIPK1C, GNG3, FKBP4, KDF1, GTPBP1, JAG2, SREBF2, PLA2G3, PRSS16, ANKRD54, ATP2A1, GPT2, DKC1, USP11, C1QL1, HOXB4, HMG20A, LRATD1, ADGRD1, THBS3, AGRN, SASH1, HEPACAM, ATP2A3, MARVELD1, DVL2, CFAP57, CRY2, RASEF, OSR1, LSS, TP53I11, RTN4RL1, RALGPS1, ARMC6, CUEDC1, EXTL1, SLC19A1

Column: 41598_2021_97319_MOESM15_ESM.xlsx-common_3_softwares_output-Unnamed_7
Caption: biological connection between mb-modules and non-preserved Rb-modules, the target prediction was performed (Supplementary File **S15**)  Supplementary File S15
Genes (150): FAM117A, MISP3, STARD7, ARMC9, LRRC10B, RIBC2, SCARA5, TUBB4B, KCNIP3, NYNRIN, CHRNB1, AK7, RNF43, RBBP8NL, SLC6A1, GNAO1, FAM234A, DPF1, STARD10, TTLL10, HOXB4, RFC2, ECH1, ATP2A3, HIF3A, NOTCH3, LRRC23, ID1, DRC4, TBX6, TP53I11, RIBC1, CFAP119, CYP2B6, CYP39A1, S100B, CDK18, ADGRB2, MARVELD1, TMEM151B, RARG, NECAB3, RAD51D, POLR1C, BAIAP2, AIG1, ANKRD65, MTMR11, FOXA2, SPDEF, PEF1, SNU13, SPATA33, INSRR, ATP2A1, CCDC13, DBI, ODAD3, FOXJ1, CERS4, SLC19A1, DLX6, SMIM5, STXBP1, GRTP1, SCN2B, CLXN, TGM2, RGS6, NKPD1, WWP2, BORA, PDXP, CCNF, TKFC, CUEDC1, TMEM231, EXTL1, SRPK3, MCRS1, CBX6, B9D2, IHH, CCDC39, AGRN, TP73, THEM6, SREBF2, DCAKD, PHGDH, GALNT16, B3GNT3, BRAT1, IGF2, HOXC6, GNG3, FNTB, GCAT, CRYBG2, ADAM15, CASTOR1, BRME1, TTC21A, GSTA4, GRB7, SCN1B, CHRND, AGFG2, GTPBP1, RNFT2, GPT2, CNTNAP1, DACT2, GSTM1, DVL2, CFAP77, PLAC9, DPYSL3, TMEM88, TRAPPC2, RUVBL2, ATP1B2, TPSB2, RTN4RL1, TBXA2R, CHDH, FBXO17, FARP2, LHB, LSS, CAPS, SORBS2, PPP1R16B, TTLL9, ABAT, THOP1, FKBP4, ABCB9, PAX2, LYRM9, DCUN1D2, CACNB1, NEFH, CCDC157, MFSD6L, MCC, NFATC4, CKB, DTYMK, OSCP1

Column: 41598_2021_97319_MOESM15_ESM.xlsx-common_3_softwares_output-Unnamed_12
Caption: biological connection between mb-modules and non-preserved Rb-modules, the target prediction was performed (Supplementary File **S15**)  Supplementary File S15
Genes (61): MARCKSL1, EFEMP2, NAGA, DGAT1, GPX3, SLC66A2, GPR157, ESRRA, STARD8, DENND3, SZRD1, BIN1, SCAMP5, EEPD1, ORAI2, UNC119, FAM110A, LRPAP1, RAB7A, MMP17, VWA5A, CLPTM1, AFAP1, DENND1A, FGR, NCSTN, IRAK1, LRP3, CEBPD, ARHGDIA, TGFBI, IL34, FURIN, RPH3AL, UAP1L1, ZBTB7A, SIPA1, DOK1, TNFRSF12A, ARHGEF1, PLEKHM1, EBF4, UBTD1, DAPK3, TSPAN17, SPI1, SUSD6, GATB, GDPD5, AP2A2, PGS1, CNTFR, FKBP2, RBMS2, SLC10A3, PARVG, LEMD2, TMEM86A, CD276, SLC16A3, GZMB

Column: 41598_2021_97319_MOESM11_ESM.xlsx-black-Unnamed_19
Caption: in semi-preserved modules which were according to the results of relevant modules (Supplementary File **S11**)  Supplementary File S11
Genes (28): SLK, PIKFYVE, PRKAB2, RIMKLB, GNAT2, SCD5, ELF5, TAF4B, PABPC4L, MAN1A2, SEPSECS, CA5B, MFN1, PDE5A, PPA2, SLC3A1, PCGF6, ARHGEF12, TRPC1, WEE1, TSC1, PCYOX1, UGT2A1, APPL1, PHKB, XIAP, PKN2, AGL

Column: 41598_2021_97319_MOESM11_ESM.xlsx-darkorange-Unnamed_8
Caption: in semi-preserved modules which were according to the results of relevant modules (Supplementary File **S11**)  Supplementary File S11
Genes (29): IMMP1L, CXCL12, CLMP, VMA21, TSPAN12, CFI, MED30, SLC36A4, HOXA1, LYPD2, AASS, FZD8, GALNT5, IRAK3, FOXO3, HTR4, PLP2, BPIFB2, ASCL2, SVOPL, THBD, LRRFIP1, PDE3B, NET1, GPAT2, PTPRN2, ATXN1, CES1, EFEMP1

Column: 41598_2021_97319_MOESM11_ESM.xlsx-darkorange-Unnamed_19
Caption: in semi-preserved modules which were according to the results of relevant modules (Supplementary File **S11**)  Supplementary File S11
Genes (12): FZD8, GPAT2, FOXO3, CXCL12, AASS, PTPRN2, HTR4, MED30, IMMP1L, THBD, CFI, PDE3B

Column: 41598_2021_97319_MOESM11_ESM.xlsx-darkred-Unnamed_19
Caption: in semi-preserved modules which were according to the results of relevant modules (Supplementary File **S11**)  Supplementary File S11
Genes (12): MYC, CAMKMT, FGFR1, CLIP1, EEF2, SNCA, GSR, AQP5, CRYAB, PABPC4, TBKBP1, GABRB3

Column: 41598_2021_97319_MOESM11_ESM.xlsx-lightcyan-Unnamed_19
Caption: in semi-preserved modules which were according to the results of relevant modules (Supplementary File **S11**)  Supplementary File S11
Genes (26): KLC4, NME3, GCNT1, CPEB3, BAMBI, MPST, PRKD2, TXNIP, HSD17B8, GCNT2, FAAP100, DCXR, PLCD3, OXSM, FBXO2, CLDN5, F10, ZBTB16, TCF7L1, ACOX2, ACOT4, MLYCD, ARHGAP10, HSPA1L, SIVA1, GCDH

Column: 41598_2021_97319_MOESM11_ESM.xlsx-skyblue-Unnamed_8
Caption: in semi-preserved modules which were according to the results of relevant modules (Supplementary File **S11**)  Supplementary File S11
Genes (32): CLYBL, ALMS1, PLCG1, SMARCD1, MLLT1, FAN1, VAMP4, ABCC5, SETDB1, FANCM, XPC, CLCN2, CC2D2A, VASH2, PLEKHG5, KIF7, MECR, ZC3H8, MAP6D1, TOP3A, PCYT1B, PIGN, RAD54B, ACAP3, ZFP90, HOXA9, NPHP3, FBXL2, FECH, PWP1, PRICKLE1, FBXO41

Column: 41598_2021_97319_MOESM11_ESM.xlsx-skyblue-Unnamed_19
Caption: in semi-preserved modules which were according to the results of relevant modules (Supplementary File **S11**)  Supplementary File S11
Genes (15): CLCN2, SETDB1, AP1G2, ABCC5, PLCG1, PCYT1B, VAMP4, FECH, XPC, KIF7, ACAP3, SMARCD1, PRICKLE1, MECR, PIGN

Column: 41598_2021_97319_MOESM11_ESM.xlsx-steelblue-Unnamed_19
Caption: in semi-preserved modules which were according to the results of relevant modules (Supplementary File **S11**)  Supplementary File S11
Genes (11): SLC33A1, SLC9A1, AP1M1, NUMBL, VAV2, HMBS, HTT, GALT, SLC38A1, COL7A1, TXNRD1
